Gene lists read by software from the paper's tables and supplementary files (Rummagene). Names were converted to human gene symbols, whatever the organism studied; row order is not kept.

Genes (67): KRT6A FLNA HSPH1 ACTB KRT5 RPS4X KRT77 HSPA5 STK38 PABPC1 THRAP3 ACTG1 TAB1 KRT1 HSPA8 EIF4B RPL10 ACTA1 HNRNPK SF3B3 ALB NUCLEOLIN TUBB RIF1 HNRNPH1 PFKFB3 FLNC CHD1 ACTA2 HNRNPU KRT16 PFKFB2 SCYL2 RBM10 EIF4G1 DDX3X ANKFY1 CCT8 CCT6A KRT9 PRMT5 PBRM1 CPSF6 MAP3K7 MATR3 NUDT21 RIOK1 BCLAF1 LARP1 SPINDOC PPM1A OTUD4 MYH9 WDR77 CCT5 MAT2A PPM1B NT5C2 KRT2 CORO1C HEMGN USP15 KRT14 HSPA9 PRPF31 KRT10 CLNS1A
Column: NIHMS864886-supplement-3.xlsx-Sheet1-Supplementary_Table_1_Mass_spectrometry_list_of_MSI2_protein_interactions

Genes (306): CCDC88A ILF2 RCC1L IGF2BP2 TRAF4 HSP90AB1 USP10 ACTC1 PRPF31 RPS3 HP1BP3 RBM10 AGO1 SSB RPS14 PRRC2A ANKFY1 RPL3 RPL10A MRPL23 HNRNPA1 PURA RPS11 MRPL19 RIOK1 MRPL15 NPM1 FARSA KRT10 PTBP1 PRDX1 RPUSD3 MSI2 ERAL1 TARDBP MRPL4 FBL DRG1 PFKFB2 HNRNPUL1 ZNF385A HNRNPK TRA2B MCM5 MRPS31 MYH9 RPUSD4 PUM1 YBX1 G3BP2 HNRNPH2 PABPC4 DCD EIF4G1 MRPS35 CSDE1 SFPQ HADHB HNRNPC LARP1 STRAP USP15 AGO2 TRIM28 KRT6B MRPL2 COPA MRPL28 HNRNPUL2 RPL26L1 SRSF4 CLNS1A ACTB MRPL22 MRPS30 NUCLEOLIN RTCB HNRNPDL RPL17 TUBB IVNS1ABP TUFM MRPS22 CCT3 PRPF19 RPS13 MRPS10 HNRNPH1 KRT8 RBMXL3 DHX15 RALY PRRC2C RPS23 SNRNP70 NT5C2 RPL5 HNRNPR PFKFB4 KRT13 MRPL43 FASTKD2 STRBP DDX39A CCT7 STAU1 RBM28 PKM SRSF1 DDX28 RPS3A DDX18 MRPS5 RPS24 FLNC ANXA2 EIF4B WDR77 STK38 FAM120A OTUD4 NONO PCBP1 CORO1C RPL6 NAT10 FXR1 DAP3 G3BP1 MRPS18B GADD45GIP1 KRT1 MCM3 CCAR2 MATR3 KRT16 CCT5 SF3B1 MRPL48 RSL1D1 PCBP2 KRT14 TRUB2 UPF1 MRPL11 CCT6A RPS4X THRAP3 CCT2 ZCCHC3 FASN IGF2BP3 HNRNPA2B1 NCBP1 CAPZA1 GAPDH HNRNPH3 TUBB4B YBX3 FLNA ACTN4 RPL27A KRT2 LARP4B DKC1 SRSF7 PPP1CA DDX5 DHX9 PRMT5 SRSF6 APOBEC3F PURB RPL13 H1-3 PABPN1 RPL11 HNRNPF ACTN1 DSP ZC3HAV1 MOV10 RPL19 HNRNPAB SYNCRIP POLRMT MRPL21 RPL4 GSTO1 IGF2BP1 CAPRIN1 DARS1 RRP12 RPL23A YARS2 MRPL3 AGO3 SLC25A5 RPL18A APOBEC3G RPS7 MRPS9 MRPL44 DHX36 MRPL58 SERBP1 RPL24 HSP90AA1 BUB3 HNRNPM DDX17 PABPC1 KRT5 ATP5F1A RPL35 SF3B3 RBMX KRT9 MRPS27 RPL12 XRCC6 RPL18 TOP1 LARP4 HEMGN RPL8 SCYL2 PDIA6 MYBBP1A LIN28A GNL3 DDX3X MRPS17 KRT6C SF3B2 TUBA1B RPL22 ACSM3 MRPL39 MRPL13 APOBEC3B ELAVL1 HSPA9 MRPL45 KRT4 DHX30 SF3B4 PARP1 BCLAF1 BMS1 MTERF3 PPM1B RPL14 HSPD1 STK38L APOBEC3D ZYX HNRNPA0 SRSF3 HNRNPL HNRNPU CCT8 DDX21 HSPA5 ENO1 MRPL38 RPL10 RPL7A GTPBP4 RPS2 LARP7 ILF3 STAU2 HNRNPD RPS25 TSR1 RPS9 LRPPRC ACTG1 HSPA8 PFKFB3 RPLP0 RPL26 JAK1 RPS8 MRPS23 DHX37 RPS17 MRPS28 RPLP1 DDX1 DDX50 ATXN2 MRPL1 TCP1 DDX6 MRPL37 HNRNPA3 MRPL17 RPS6 PTCD1 PTCD3 EIF4A3 PRMT1 EEF1A1 TAB1
Column: NIHMS864886-supplement-3.xlsx-Sheet1-Unnamed_1

Genes (225): HNRNPUL2 KRT4 RCC1L PTCD1 GAPDH CCDC88A MRPL23 TRA2B PKM STK38L HNRNPC MSI2 MTERF3 SNRNP70 DAP3 RPL26 ENO1 PABPN1 GNL3 RPL8 MRPL21 EIF4A3 LRPPRC SLC25A5 RBMXL3 LARP4B KRT6C MRPL43 MRPL28 MRPL11 ZNF385A RPS9 STAU1 RPL18A PTBP1 DHX36 PTCD3 DDX21 APOBEC3B CCT7 RPS11 DDX39A MRPS35 MOV10 ERAL1 COPA PCBP1 MRPL58 PPP1CA HNRNPUL1 SRSF1 APOBEC3F MRPL45 RPL4 RPL6 FXR1 CCT3 DARS1 RPL24 SF3B4 ZYX HNRNPR CAPRIN1 YBX3 DSP RPL7A DHX15 KRT8 PDIA6 HNRNPA1 RPL14 YBX1 IGF2BP1 HNRNPA0 GTPBP4 APOBEC3G MRPS27 RPL27A MRPL15 CCT2 PUM1 FAM120A TOP1 MRPL3 MRPL38 RPS17 SSB RBMX EEF1A1 NCBP1 GSTO1 TARDBP RPL23A ATP5F1A APOBEC3D ACTN1 RPLP1 GADD45GIP1 PURA MRPS23 TUBB4B DHX30 AGO1 RTCB SERBP1 RPUSD3 DHX9 MRPS31 G3BP1 PABPC4 STRAP LARP4 DDX17 TRUB2 MRPL22 RALY TRIM28 HNRNPH3 DKC1 BUB3 G3BP2 RPL11 MRPS9 FASTKD2 MRPS10 DHX37 HNRNPL RPS7 HSPD1 CCAR2 MRPL2 TUBA1B RPS6 IGF2BP2 DDX18 MRPL1 RSL1D1 HNRNPAB HSP90AB1 RPS24 DRG1 FBL ZCCHC3 MRPS5 SRSF7 MRPL39 ACTC1 MRPL4 SRSF4 AGO2 MRPS22 DDX28 CSDE1 ILF3 HNRNPA3 IGF2BP3 MRPL48 HSP90AA1 MRPS28 RPL26L1 HNRNPH2 SYNCRIP RPUSD4 RPL10A MRPL13 HP1BP3 HNRNPDL MYBBP1A MRPL19 PARP1 RPL17 DDX1 ATXN2 ACSM3 DDX6 ZC3HAV1 HADHB ANXA2 MRPL17 RPS14 RPL35 MRPL44 KRT6B FARSA TSR1 ELAVL1 USP10 RPL22 STAU2 RPS13 SRSF6 DDX5 AGO3 SRSF3 MRPS30 MRPS18B RPS3A HNRNPF PRPF19 YARS2 RPL12 RPL18 ACTN4 MCM5 MRPL37 UPF1 STRBP NAT10 PURB TCP1 HNRNPA2B1 RPS23 LARP7 RPL3 LIN28A MRPS17 RPS25 HNRNPD RBM28 POLRMT TRAF4 RPL5 ILF2 PCBP2 DDX50
Column: NIHMS864886-supplement-3.xlsx-Sheet1-Unnamed_2

Genes (126): TOB1 SLC14A1 C5AR1 RASGRF2 MAN1C1 SULF2 HCK IL18RAP TGFBI PLBD1 BLVRB ARL4C GIMAP4 LTF IL21R TXNIP NCF2 GPCPD1 STX11 CTSB PLXDC1 DOCK9 DOK2 RGS1 SNTB2 LY9 ITK CD36 CDK5R1 CLEC10A TENT5C CTTN FGR CST7 TNFAIP3 CTSE RCAN3 CD14 IL1RN MPEG1 MNDA RHD F5 RGS18 CHI3L1 KLRK1 PSAP BPGM MYBL1 EEIG1 FGL2 MMP8 ISG20 LGALS3 LBH PASK CD28 IL13RA1 ETS1 S100A9 F13A1 CD86 PIK3R5 XK LCK S100A8 RORA KCTD12 TUBB2A IFI30 VCAN GPR65 ANKRD9 GPR18 SELENBP1 ITGB2 CITED2 KLF2 DENND2D FPR1 CCL5 THBS1 TGFBR3 ZFP36L1 RTN1 RHAG CCR7 PNP MEGF9 KLF1 SGSH QPCT CYBB IGF2R SGK1 OLFM4 IL10RA NKG7 IL7R ITGAM TFDP1 LDLRAP1 RASGRP1 BCL2L11 FCER1G FYB1 IGSF6 CRISPLD2 CTSH CLEC7A KLF4 PYHIN1 CX3CR1 SLC2A3 TESC SAMHD1 COTL1 MMP9 CCR1 NPL CCL4 TYROBP PRKCA DCAF12 ZER1 CD5
Column: NIHMS864886-supplement-18.xlsx-Sheet2-CD2

Genes (48): CLTC FCHO2 TMEM50B CEP70 BEX1 EPS8 AP3S1 E2F7 GPR65 TRIP11 SNX16 KMT2C FRMD6 RRM2 TNRC6A TTC3 GPSM2 ABCC5 ANLN NBEAL2 SLC40A1 PELI1 MYCN BNIP3L CDKN1A MTMR9 IRF6 STK17B SELENOP ABCA1 ABLIM1 MYLK TJP1 MNS1 DST AQP11 DYRK2 ACOX1 LTB MAPK6 ATP10D CDK6 BAZ2B PPP2R5C LST1 RWDD4 RABEP1 SLC19A2
Column: NIHMS864886-supplement-10.xlsx-Sheet1-Unnamed_1

Genes (58): MRPS22 PTBP1 RPL14 CAPRIN1 USP10 STAU1 MRPL44 MOV10 HNRNPC PTCD3 ZYX HNRNPL ILF2 MRPS9 DDX21 MRPS27 RPS11 RPL18 MRPL11 IGF2BP3 MYBBP1A UPF1 MRPL4 RPL4 HNRNPAB SSB MRPL39 YBX1 DAP3 PDIA6 ZCCHC3 MRPL58 ILF3 SYNCRIP MSI2 MRPL38 PRPF19 STAU2 RBMX MRPS23 MRPL22 RPL26 CCT3 KRT6B ATP5F1A HNRNPA3 RPL24 TUBB4B YBX3 RPS24 FASTKD2 MRPL37 PURA HNRNPA2B1 HNRNPR HNRNPA1 HNRNPA0 MRPS28
Column: NIHMS864886-supplement-10.xlsx-Sheet1-Unnamed_2

Genes (70): ANAPC10 PHGDH ACTC1 ERMAP PDCD4 CCT8 PROM2 ELANE DYRK1A LY6S TTLL12 GOLM1 CLC PSMA3 ASIC1 TWF1 PTGER3 IL6R ABCA1 APAF1 DAP3 POLD4 LTB UNC5B CTSG HBG2 AURKA CAPRIN1 AANAT BTG1 CDK5RAP1 VLDLR EFEMP2 RECQL4 AHR ATOH1 ABI3BP APBA2 AHNAK CBX3 APOB ABCA3 TGFBR1 MS4A6A SLPI RGS2 ABI2 EIF4A1 FHL1 MID1 COG1 KLRB1 BMP2 ADAM17 ABCC8 CSNK2B HES1 RPGR TPM3 ADAM9 AARS1 ANLN AKR1C3 ASPH ACTB ABCB1 HMGA2 AXIN2 ARL6IP1 AP3S1
Column: NIHMS864886-supplement-5.xlsx-Sheet1-Unnamed_2

Genes (80): ACTN1 EIF4G2 CTSG FAT2 ADAM12 TTPA ACTA1 BGLAP ABCA5 TMEM131L UNC119 CDC20 TMEM98 ARL4A CUL3 APEX1 RALY BIRC5 MARCHF1 ALDH1A1 ANXA1 CCNB1 BMP4 KEL ADAMTS2 TRIOBP SPATA13 DYRK1B LY86 TNFRSF10A LY6S PLIN2 ANXA6 KIF23 ASIC1 KIF5B LTB RPL21 CCND2 RASEF HES2 SKAP2 SHISA5 TPD52 GH2 SLC12A4 CYP51A1 SETMAR TMED2 CD53 APH1A BUB3 HDC BIRC2 IFI30 ARL6IP5 LPL NCF1 ASPM HNRNPA0 ROCK2 CNN3 ATM ABCC5 CTTN YBX3 ARL6IP1 CD8A ADHFE1 MS4A3 FAM120A ACTB CLDN12 DLL1 ACP6 HEMGN ZNF12 ANGPTL4 SEC31A GRM1
Column: NIHMS864886-supplement-5.xlsx-Sheet1-Unnamed_3

Genes (82): EMP1 MS4A3 DNTT ALDH3A2 LUZP1 ADRB2 BMP5 HPCAL1 SLC7A6 TKT SLC40A1 CDK2 EPS8 MAOA ATF5 PTHLH HES3 SETX HGH1 MEA1 MRGPRX3 ADAM9 CD8B HS6ST2 AP3S1 HNRNPA1 NEMF ARL5A PDE4DIP KIAA0513 CDKN3 PTPA TJP1 CCL2 APOB BAX ABCA1 GZMA LPCAT2 CACNA2D4 CREM ARMCX1 DAP3 CTSG TNKS2 BMPER ABLIM1 FCRLB HNRNPA2B1 ATAD2 LGALS3 MEIS1 ATG7 MARCHF1 FURIN ACTN4 ARL6IP5 C1GALT1C1 NLRC5 PAPOLA MSRB1 GLI1 SLC25A32 ADAR ACAA2 APLP1 ACOX2 HOXA9 ACTB DMBT1 TMED2 ASS1 APOE TAP2 MYLK CCN4 BMP4 HSPA1B CDC6 PROCR ABCA7 ATR
Column: NIHMS864886-supplement-5.xlsx-Sheet1-Unnamed_4

Genes (88): PLXNC1 ATP5F1A RHOU MKNK1 BASP1 NEMF PLA2G4B AR SEMA3A TMEM14C BCL2 CXCL1 NEDD4 TSPAN13 TAL1 CDH1 CRP AHI1 NSD2 CLTC CDK8 SIRT3 ADAM9 APOD ADAM8 FANCI SRC CARHSP1 HNRNPA2B1 DKKL1 AURKA ANXA2 ADGRB1 HES5 CLNS1A ADAP2 CANX CHAF1B CCL7 CCN1 AURKB GLI2 ABCC1 BIRC3 ANK3 ATP8B2 YBX3 SNX13 ATRNL1 AGT IER3 PROCR MPO SREK1IP1 GNL2 CPNE8 MTTP AXIN2 PRG2 BTRC APAF1 SCP2 BUB3 NPL DDX4 C5AR1 MT1A CHMP5 ROCK2 NOTCH1 SERPINE2 POU2AF1 GDI2 DDX21 ATF3 CENPF TCEAL1 IL17RB HMGA2 GCNT2 MTERF2 BMP6 CREBBP GDPD3 TEX14 AGFG2 ESCO1 CTTN
Column: NIHMS864886-supplement-5.xlsx-Sheet1-Unnamed_5

Genes (83): LTB CDC20 CAV1 ZFPM1 TCF3 PTBP2 HNRNPA3 SLC25A37 USP39 MEA1 PIM2 CLN3 DDX28 BAX BRCA1 GLI3 ZNF222 CAMK2B CACNA2D4 ADARB1 LAMTOR5 RNF152 SMPD4 PSEN1 CTBP1 BMP7 PMP22 EPRS1 NUP35 SH2B3 NEFH CCN1 VMP1 BUB1 AGT DGKH DNAJC1 SBNO1 CEBPD CCND1 APLP2 PTGER3 ABCC2 ADGRE3 PBXIP1 PIP4K2A ATXN2 DLGAP5 PSMA3 TSPO2 YTHDC2 AURKB BSDC1 CTSH CDKN2A MAP4K5 GNG11 C3 CDCA3 TAGLN ARL4A ALDH3A1 APEX1 ADCK2 DYRK1A CSRP1 CST7 MS4A1 STK24 HNRNPK BET1 IGSF6 BAK1 DMBT1 ESCO1 PCNA FANCE MCM2 HES6 TTPA MKNK1 CKS1B BCL11A
Column: NIHMS864886-supplement-5.xlsx-Sheet1-Unnamed_6

Genes (88): CTBP2 ADCY2 HES7 ARHGAP24 FKBP3 CAV2 GTPBP3 MS4A2 NDUFS6 CDC20 SSPN ABCC5 CPEB4 BCL2 RBPJ PRDM5 BCL11A BIRC2 CTNNB1 ACKR3 CAPRIN1 BMP8A DYRK2 CCNE1 LASP1 RPLP2 FZD2 CLEC11A TESC ANKLE1 TGFB3 AIM2 NEDD4 SPDL1 DDX50 MYL10 SLC15A2 RPS19 APOE HNRNPC DDX4 MCM6 SLC25A29 PCDH9 URB2 RABGEF1 COXFA4 BBC3 AKR1B1 PEX1 PF4 CSF1R ACTA1 MKI67 CNTN1 NOP14 CD44 AKR1C2 KHK SCP2 IGF1 ARF6 IL10RA GSK3B KIF2A KLK8 B3GNT2 BRD2 KMT2C ZSWIM8 ADI1 ATM NPM1 BAX STXBP4 SNX10 ANXA3 F9 CSRP2 KCTD12 ARFGEF1 CRYAB ITK CES1 CA2 MED25 KCNJ10 DPF2
Column: NIHMS864886-supplement-5.xlsx-Sheet1-Unnamed_7

Genes (82): CDC6 BMP8B TGM2 CCNG1 BID PSMA3 KIF20A NT5E SLC39A3 AREG FBXO11 ATP11B DLL1 NPM1 TMEM273 COL18A1 MYCN SEZ6L FCHO2 TCEAL8 NCAPG IL1B PPP1R11 ACLY F13A1 COL8A1 PRKACB TWIST1 CCT2 NKX2-2 FGF4 TNFAIP6 ATP6AP2 ALDH9A1 CALML4 BBC3 NUCLEOLIN TMPO ABHD10 TNKS2 GLA PSTPIP1 KLRK1 LY86 EPX BPIFC SYDE2 FUT1 CCNE1 TRIM37 KCNK5 BUB1 SLF1 USO1 CDC25B CTTN HNRNPF CYP4F3 ACTG2 ARAP3 ENO2 RPL21 PLPP3 EIF4G1 CDK2 ATR CDX1 MAN2B2 CCNI ALS2CL DDX6 COL14A1 IL7R ALB ANXA3 ATP5MC1 DTL BMP4 CD33 UNC13B CTBS CYBB
Column: NIHMS864886-supplement-5.xlsx-Sheet1-Unnamed_8

Genes (85): DLL3 PTMS CCND2 MYBL2 AP3S1 CSTA CDKN3 COL24A1 ANLN PON3 AHR COL2A1 RCN2 AGTR1 HDC G3BP1 IL33R TRDN F2R TIA1 TENT2 SLC11A1 REC8 CDX4 IL32 AMELX HNRNPL PHB1 CCT3 PPARG CCND1 GRM1 YWHAH ZNF106 CDC6 PRC1 PBX3 EIF4A3 NHERF1 ADGRB1 HLF THBS1 CDK6 SH3BP5 ACD BAMBI PARP2 BCL6 NFKBIZ TAX1BP1 CASP3 WNK1 IL17RB TRAT1 TGM2 ALDH1L1 POSTN ABCA5 PTK2 TLR7 MID1 STK24 PXYLP1 GPT2 CAPZA2 IFI44 GLI1 DDX19A BPGM CDK11B CDK4 CEP55 BTRC TMEM14C KLK4 E2F8 CYP17A1 CXCL5 SRRM2 TCFL5 PSMG1 RPL26 CXXC5 PRKACG ATP1B2
Column: NIHMS864886-supplement-5.xlsx-Sheet1-Unnamed_9

Genes (89): BTG2 CD3D SPDL1 CLDN1 DLG1 GCNT2 NDUFA11 FARSA CACNA1G SERPINI2 PHACTR2 HEY1 PTN AHR PCLAF HNRNPR SNX13 CST7 BMP8B P2RY14 DLL4 ADAM12 MYO1G CLU EXO1 TIGD5 TBL1XR1 CSNK1A1 CD44 HLF CASP8 CENPF CLIC1 VMA12 XDH EGR1 ANXA1 ANXA9 GLI2 TNFRSF13C PRKAR1A MARCHF6 CDKN1A BAP1 ALDH4A1 GSTM5 CCT7 ARRDC3 VASH2 MMP2 RPL38 FLOT1 COL18A1 SNRPA1 TLE1 CEP70 CACNG8 HSPA1B APOC1 ZKSCAN5 DUSP1 AOX1 CERT1 BMX SOX9 CD302 RPA1 LGALS1 RACGAP1 CCT3 PLK1 LCP2 XPO1 CLPP B3GNT5 CCR2 MAFB ISG20 IL1R1 HUWE1 TRMT112 COL6A1 ACYP1 CD14 GYPA NPM1 SERPINF1 APOL6 APCDD1
Column: NIHMS864886-supplement-5.xlsx-Sheet1-Unnamed_10

Genes (82): VCAN ATP5F1A TRIM44 NEDD4 HSPA9 ILF2 E2F1 CD4 DNAJC2 CEACAM1 GLIPR1 COL11A2 SRSF6 ELOVL1 LUZP1 CHAF1B HP SLC22A3 HDAC1 AHR PITPNC1 TNFSF11 FCER1A CASP9 ADAM22 CKS1B ARIH2 PLK2 HEY2 MEF2C CDKN1A BAX HMGB2 TTC8 IL18 CXXC5 CMTM7 SDK1 VEZT FRYL DUSP6 PTGS2 CSNK1A1L DOCK1 ZNF416 DDX17 LAMB3 CSF2RB DTX1 CHUK KLRF1 HSPD1 APBB1IP SLCO3A1 KLF9 CPM MMS19 CD44 FASTKD2 PGLYRP2 CX3CR1 PRDM16 ALOX5 MAP4K2 MT-CO2 ARIH1 CCND2 MME CALML4 KDM1A PBK COPS2 PWP1 FABP5 COL7A1 ARPC3 COPZ1 PEBP1 TCN2 COL4A6 PRKAR1B ARHGAP9
Column: NIHMS864886-supplement-5.xlsx-Sheet1-Unnamed_11

Genes (83): DDX21 SFRP2 BHLHE40 CD48 AIMP1 ITGB5 CYP24A1 PSMA3 MAFF LSS ARL4C TAF1 PRKAR2A DHRS9 G3BP1 ZBTB5 CCND3 SEPTIN8 LY86 PRCP CD28 ASB2 DTX2 TGFBI SLC25A36 ALPG MYL10 RASSF2 VCAN KLHL4 CES2 CRIP2 VLDLR CCN1 PTGER3 CKS1B MOV10 NAMPT MMP7 ZNF442 HMGCR GADD45A HECTD1 PLCB4 B3GNT5 HAS1 CXADR CSNK1D FAS BBC3 LCORL EGR1 JAK2 ATP5MC2 CNN2 ARRB1 COL7A1 DHCR7 KNTC1 B3GNT2 CD93 SIGLEC15 YTHDC1 IFITM1 PIGR GSK3B STX12 ANP32E CCNB1 ASB7 RAPGEF3 NOP56 PCNA CXCL16 TPX2 ADAMTS1 SSR1 CSF1R CACNA2D2 CDC25B BOLA3 ASPH FBP1
Column: NIHMS864886-supplement-5.xlsx-Sheet1-Unnamed_12

Genes (84): MEIS1 IFIT1 MCM3 HIPK1 ZWILCH DDX4 CSF2RA GJA1 CD55 CYP2E1 AHCYL1 FGL2 ASPM MSI2 ADCK2 CNBP SPAG5 BHLHE41 NARF CTLA4 ITGAV TAX1BP1 TPM2 EIF4A1 TTK ITPRID2 G3BP2 NUP88 CDK6 YWHAH TMEM97 ENC1 MYL10 CDKN1A MDM2 BCL2 DLD FHL1 ILDR1 B4GALT4 COX6B2 BGN CCNB2 CSNK1E PLIN4 PRKACB CEBPA PAICS SUPV3L1 BTG2 MRPL20 TJP1 CEP55 CRAT PLAGL1 CTBP2 CCN1 LTB DDX39A VCAN DDX19A KLRC1 RFC3 PRKAR2B DUSP1 PRF1 CALM1 DTX3 LUC7L3 CLDN3 ATP9A ZBTB16 SNRPE AOAH PIKFYVE DHH ANLN NAV1 BCLAF1 TMEM106C AXIN2 FOS TUBA4B SLC3A2
Column: NIHMS864886-supplement-5.xlsx-Sheet1-Unnamed_13

Genes (77): PTCH1 CCN1 CSNK1G1 MCM4 RYR3 CUL3 HNRNPA0 AQP11 CCNB3 RPL24 CTDSP2 PDCL EFNB3 ATR ZNF629 SLC22A3 UBE2C PCNA PKP2 LAPTM4B EMP1 PHAF1 KIF11 SPI1 VCAN JCHAIN FOS ST3GAL4 GNG12 PCGF6 GSTA1 BCL11A LYN S1PR3 MRPL17 CLU PRKACG HOMER3 FBXL12 ATF5 CRYAB ADCY6 PPIP5K2 PPIC LAS1L STX2 RORA AP1S1 INAVA CDKN1A VPS37A GCNT2 RNASEL DDI2 LAMB2 CCDC80 WSB1 DDX5 DVL3 SLC35D3 PTHLH EIF4G1 DTX3L BRAP RBBP7 TSC22D2 FOSL2 PLA2G4B MARK3 NCOA3 HNRNPD FABP5 RPA3 DSTN PGLYRP2 CST4 CLEC4D
Column: NIHMS864886-supplement-5.xlsx-Sheet1-Unnamed_14

Genes (85): GPR171 CCN1 VDR CD34 ARFGEF1 GPR183 GRIA3 GJA1 CBX1 APRT FOSB SRPRA SERPINE2 DTX4 PTGER3 AQR CCND1 DKK1 ING3 CTNNA2 CCN2 DOCK7 OSBP BIN1 PRKAR2A PIM2 CNN2 ADH4 IL31RA ITGAL PRCC SMC4 KMT2C MPO SPEN NQO1 CD44 ASNS RB1 BRCA1 PTEN FGF9 POLR2A DDB2 MCM7 LY6S BTLA LDHA TFPT NASP SETX CNTN1 HNRNPA1 APOOL CRTAP SLC25A25 CSGALNACT2 RPL3 RXFP3 ATRX STX3 IL1RN CSNK1G2 FGF2 DLGAP5 COL9A1 SHH PPP2R5C TAF3 TUBA8 MYO6 MSI2 AUH AXIN2 DHX15 CDC25A ANTXR2 CDADC1 DAXX FGR TNFAIP3 EMP1 CXADR RORA PRDM5
Column: NIHMS864886-supplement-5.xlsx-Sheet1-Unnamed_15

Genes (78): CTSW FOXG1 TSPO FOXN3 HES1 STXBP1 FCN1 TGFBI EDA IL6 LMAN1 MMS19 UBA7 EXO1 CRABP2 PCBD1 TYROBP CXCL1 PLEC ARHGEF15 HNRNPA2B1 DGKA BPHL RRM2 TRIP13 DVL1 COL9A1 CALML4 TJP1 OMP CHMP6 IFI44 DHX36 AHNAK2 INA FGF2 CTNND2 SFPQ GNLY CD9 LGALS1 SLC14A1 OSM MPO HSP90B1 LARP4B SLC26A3 NCAPD3 RPS19 DTL MAPKAPK2 AFAP1 ATP5F1A RNF180 NLE1 DYNC1H1 FYN RPL15 PTCRA WNK1 STXBP4 CCND2 SEC23B HOXA10 SMO GOLGA8A PHACTR2 TIMP3 CSNK1G3 APPBP2 SYNCRIP PRKAR2B TOP2A SLC35D3 VWA1 SHD PTPA ARPC3
Column: NIHMS864886-supplement-5.xlsx-Sheet1-Unnamed_16

Genes (78): ALAS1 SUFU IGF1 PBK KIT GCNT2 PDE2A GPNMB SPRED1 CDH1 ADGRL4 CPA3 KLRD1 TMEM97 EDN1 CASP9 ENG DMTF1 ECSIT PTCH1 TMEM167A NRL DHX9 FST NCF2 FANCE DKC1 GIMAP1 SPDYE1 NSMAF UBE2S CDH17 TUBA1B STAT1 ATP6AP1 EEF1A1 IL6ST DVL2 TNFRSF21 PNLIPRP3 LCN2 FAT2 CCN1 SMC3 RAB27B GPSM1 CMTM8 CCRL2 CDKN2D DHH BCAN CTPS1 AGPAT3 SLC18A2 PLPP1 SREBF1 ATP11B ITCH TP53 CD300LB PHKB HAS1 COMP CYP24A1 PCF11 FOXC1 PARP1 PTPN6 BASP1 C3 ART1 CCND3 SLC66A3 ASPH HNRNPA3 RAB4A GINS2 ACOD1
Column: NIHMS864886-supplement-5.xlsx-Sheet1-Unnamed_17

Genes (76): RPL35 DUSP4 OMD CRLF3 DVL3 PAXIP1 SMC2 TUBB6 BCL11B PHB2 RPS2 PMP22 GATA3 LAMB3 GOLM1 MAN2B1 CCNH FOXC2 PPM1H IGFBP2 HECTD1 GUCY1A1 H3C2 DGKD FUNDC1 CCNE1 SLC27A2 GNG12 ATP10D DBH BRWD1 TUBB4B CXCL16 ALCAM FBXW11 HMGB2 RASGRF1 EEF1A1 TMTC3 AKAP13 CRYL1 CST7 EGFR PARVG BEX1 RRP7A PA2G4 VPREB1 HNRNPC PCK2 PFKFB3 F9 ELL2 CDO1 PURG LBR PHLDA1 ENY2 EXT2 SERPINF1 GADD45G RBM38 WAPL TNFRSF1B PLAGL1 RPS21 TXNIP CKAP5 SRM SLC12A2 TNFRSF4 HLF KLHL4 MAP6 MID1IP1 ASF1B
Column: NIHMS864886-supplement-5.xlsx-Sheet1-Unnamed_18

Genes (79): LDHB CNOT9 HNRNPD DLG1 TNFSF10 PBX3 PRTN3 TCEAL8 HBEGF RTP4 PPAT IFITM1 FABP4 EP300 SORD CCN2 GRPEL1 AZU1 ERAL1 CPA3 ALKBH1 CPD E4F1 FBXW7 GAS1 CCNG1 DUSP5 LPL UPF1 EN1 TNFAIP3 SST COL8A1 ADGRG3 SERPINB2 CSF2RA TUBA1A LUZP1 NFKBIA XPO1 VCAN H2AC7 CACYBP PROCR PMEPA1 HSPA4 CD34 CEBPD BPI SLC7A7 UCP2 HSPA2 IL18 PHOSPHO2 SLC45A3 HNRNPA2B1 TPSAB1 FEZ1 HES1 G3BP1 FOXD1 PML DYRK3 TIA1 DDX17 TOPBP1 ATR CCNE2 IFT81 PTHLH MMP14 PSMB8 TTC3 MYBL1 EPHA4 EYA1 PGD VWA5A CCSER2
Column: NIHMS864886-supplement-5.xlsx-Sheet1-Unnamed_19

Genes (79): TPSAB1 BIRC5 H2AC25 SSR1 S100P PCLAF HES1 LEF1 ANGPTL4 BTNL8 RECQL PIN1 ISYNA1 TRAPPC2 IGF1 CCNG1 CCNI ITSN1 SF3B1 SRD5A3 ABHD17A WARS1 TKT MECOM TUBB3 GFI1B AP3S1 IL1A RBP1 GZMB PURA PROCR ZNF394 NPM3 HSPB1 EDN1 GAS1 DEFA5 CACNA1G CD68 NOTCH1 EN2 AMD1 CCND1 CRIM1 FHL2 MAPK6 ZBTB11 GLI1 AIMP2 CTDNEP1 LGALS1 YBX1 KAT2A AUH DGAT2 IL10RA ZKSCAN5 HNRNPL KTI12 SRSF1 ERCC5 NDRG1 CELF1 CDK7 SYTL4 SNRPE DNAJC6 TRAM1 FAM120A TXN2 FANCI FCRL1 ASAP2 GPSM2 CSNK1E GPT2 EMB IFI30
Column: NIHMS864886-supplement-5.xlsx-Sheet1-Unnamed_20

Genes (67): DIO2 G0S2 FCMR CCN2 VEGFB IL2RA MINPP1 FGF18 FXR1 ETS2 MYL10 CDC37L1 FCGR3A KIF20A UGGT2 HNRNPR KNTC1 CDKN1A ANKRD10 EFHD1 IGFBP2 HDAC1 CASP1 MNDA OSBP FARSA GADD45A GLI2 NOTCH2 BUB1 SRSF10 FHOD3 GAS2 ITGB7 WAPL NCKAP1 FKBP9 KLF6 HNMT HDAC9 P2RX5 TOMM22 GIMAP6 ABCG2 SKIC8 CCNG2 TXNRD3 DDX4 CALU ING3 RUBCNL SSX2IP S100A13 CRBN POSTN IL17RB HDAC5 RPGRIP1 NFU1 IGFBP7 MRPL15 BLNK NDUFA1 MME TWSG1 TAX1BP1 TRAM1
Column: NIHMS864886-supplement-5.xlsx-Sheet1-Unnamed_21

Genes (72): JUN ARL3 SDC4 PBLD EFCAB13 MYBL2 MRPL4 KANK2 RPL35A MCM2 CEP76 GLI3 RAP1B BMS1 EPHB6 TMED10 CEBPD TYMS STXBP4 TMEM38B PRG3 IL7 EFNB2 DDHD1 AOAH GTF2I SLC2A3 NKD2 GAPDH CD82 NOTCH3 ACY3 DCK GNS MKNK1 DAPK1 TXK APOE ZMYND11 ODC1 CDKN2A LHFPL6 FGF4 PTHLH FLVCR1 SLCO4A1 DCAF7 CHUK DPEP1 RPGRIP1 BUB1B SNCA PES1 ARRDC4 ASAP2 HDAC2 TUSC2 CCN1 LAPTM4B CD96 FCER1A MRPL58 MGST1 SHISA5 GDF10 GNAS SFPQ ITCH TNFAIP3 CLTC GPN1 EXT1
Column: NIHMS864886-supplement-5.xlsx-Sheet1-Unnamed_22

Genes (66): KLF10 GLIS3 MCL1 DPYSL3 ANKRD36 CFHR2 FGF9 PBX3 IGFBP6 TM9SF2 MCM3 FMNL2 LRRC75A S100P ATAD3A NDRG2 UBE2T GSK3B MAPK7 PTBP1 CLNK IVNS1ABP ECM1 IER3 SLC12A3 HYOU1 INHBA PBK FJX1 PAIP1 SERPINF1 B4GALT3 HES1 PTPRK TRPC6 EIF2AK1 G3BP1 CAMK2N2 SLC6A8 CUL3 SLC24A3 MEIS1 PGAP1 FKBP4 VAMP5 PCID2 STMN1 CHEK1 RAG1 MMRN1 NF2 HNRNPAB ABCD2 IGF2BP1 CLK4 NUDT12 SLC25A12 F3 HTRA1 NOTCH4 EHD3 EIF2AK2 COL13A1 LIMS3 HMOX1 PTPRCAP
Column: NIHMS864886-supplement-5.xlsx-Sheet1-Unnamed_23

Genes (69): HSPH1 SLMAP IGF2BP2 LILRB1 HHIP FNDC3A CBL CDK4 MYO6 FNDC1 USPL1 COL4A2 PPP2CA PIGQ PFKM TMEM45A USP34 SLC25A12 GCH1 VEGFA BASP1 IL18R1 FN1 COMTD1 RPL14 CDK2 TTC1 ACTR3 CLDN18 XBP1 IL18 GLG1 EDN3 HSPA6 CHEK2 JAG1 LTB PCNA SUSD6 IGF2 SERPINA1 ARHGAP6 KLF9 ETS1 SOX12 DLL1 NR4A2 EEIG1 NR3C1 MCM4 CD52 GUCY2C SLC50A1 POGLUT2 MSRB1 TPD52L2 ANKRD40 BCL11A SLC4A3 SLC7A2 HNRNPUL1 SLC26A3 GCLM RHEX ITGA6 TAF9B CACUL1 OMD DUSP1
Column: NIHMS864886-supplement-5.xlsx-Sheet1-Unnamed_24

Genes (68): LMCD1 PITX2 SST MAP1A EZH2 FOSL1 SMC5 WDHD1 BNIP3L ANLN SAMHD1 HNRNPUL2 C1QA CREBBP LCAT IHH CAPN7 DLL3 EXTL2 HOXA5 ATP8A1 PBX1 SLPI IGFBP4 APPBP2 LMO2 EPHB3 FKBP8 ASS1 AASDHPPT EDN1 CLTA FUCA1 GADD45B DDAH2 TNFRSF10B TTC3 NARF MCM6 FGF7 TRPM7 IRF1 FABP5 C1RL PLK1 DUSP1 JAG2 SOD1 GADD45G OAT SSTR2 COL6A1 POMT2 PARPBP DNA2 TPSAB1 IGF2BP3 RTP4 RBP1 S100A10 CDK4 ZNF675 PBX3 BMPR2 DAB1 EIF4E3 STAT5A RPL18
Column: NIHMS864886-supplement-5.xlsx-Sheet1-Unnamed_25

Genes (65): AP3S1 DLL4 ZNF84 NEK6 FZD9 PTGER1 ALOX15 ME2 PNISR PLXNA2 MOGS MAN2B1 ILF2 LRP2 PLPP3 LFNG FRMD4B RPL17 KMT2A CSNK1A1 MAGI3 ALOX5 RPL28 ICAM4 JAK2 ITPR3 THY1 DSP GLMN LOX TTPAL HSP90AA1 PLK2 CDK6 GAS2L3 RRM2 RPS6 CSDE1 TAGLN LMO4 C3AR1 ACP6 EHD1 TREML2 MCM7 MMP15 COL1A1 F2R HLF ANP32B MARVELD1 F13A1 IRF8 CCSER2 IER2 CCN5 COL7A1 TYROBP TRIM10 SHD FOXN1 MAPRE3 TXNRD3 MRPL21 GBP3
Column: NIHMS864886-supplement-5.xlsx-Sheet1-Unnamed_26

Genes (65): IL2RB DUSP22 EBI3 ENSA AGPAT5 GRIN2C S100A12 EIF2AK1 TCOF1 SSBP1 SLC4A7 FABP5 ZFPM2 PPP1R9B NPC2 CDKN1A PPARG PTHLH TCAP HERPUD1 PDCD2 CSF1R PRKCB CPT2 FGF9 RPRD1B TIMM17B GLRB NOSIP CLNK MDM2 GAS1 GPR65 FST ITPR3 ASCL3 MKI67 CCL3 DENND1B PRKACA WDFY3 CDH1 TSC22D3 P2RY14 QKI ANP32E POLR2E GDNF CNOT1 SCNN1A RAD51AP1 ZNF436 CSNK2A1 HEXB DLK1 CA12 GSTA4 SLC16A11 LMX1B ILF3 MAST4 NEBL ACSL1 HSP90AB1 SLC25A5
Column: NIHMS864886-supplement-5.xlsx-Sheet1-Unnamed_27

Genes (64): FGD6 BANK1 NDRG4 NGF CDKN2A ZC3HAV1 RSRP1 ANTXR1 GAD1 DIP2C CACUL1 PGGHG MYC KRT6B CDCP1 CLEC7A VWF FCER1G GAS7 CD3G MRC1 CACNA1G ROCK1 NCAPD3 GAPVD1 SH3BP5 PTN TBL2 FAM3B STAG1 CAPRIN2 NDN PIGY GLE1 LTBP4 CD86 JAG1 MEIS2 PRKACB FZD7 EPHA2 MRPS26 RNF19B MAML1 CCDC6 CTSZ CSNK2A2 NUDT9 SURF4 ADI1 IGF2BP1 SDC1 SEC62 GREM1 TSHR P2RY14 PTPRC KHNYN SAMSN1 CHRNB1 DLD NEDD4 TSC22D1 QPCT
Column: NIHMS864886-supplement-5.xlsx-Sheet1-Unnamed_28

Genes (66): SDSL CARD6 TNFAIP2 SIVA1 ANGPTL4 AOC3 MTCH2 IGF2BP2 RFC3 MOV10 HAS2 NFKBIA B3GNT8 GIMAP6 CORO2A ADGRG2 ACTL6A MATR3 ASB8 MSI2 DSCC1 ZNF655 FGF3 CHEK1 ELF1 C3 FHL1 VPS50 HPCAL1 NHLH2 CADM3 DENND1B TUBA4A PRKACG CYP2R1 PPIP5K2 SGO1 MAML2 RALY GLIS1 MCM2 RTP4 CSNK2B GFPT1 LDHA NCF2 VENTX GIMAP4 GAST G3BP1 PELI1 CASQ2 KDM4B IFI44 NCAPG GATM VAT1 FUT7 RPL26 NR3C1 ALDH5A1 JAG2 ZFP62 SDC1 HOXA5 FICD
Column: NIHMS864886-supplement-5.xlsx-Sheet1-Unnamed_29

Genes (64): MGST1 TIA1 IFITM3 MXRA7 MRPS28 RPL18 IDH1 CARD9 CTSD NTF3 SLAMF1 IFNGR1 CACNB2 MAML3 SGK3 NBEA KDM4B CD96 PPBP MCM6 NPM1 RPA3 CLEC4A IMPDH1 TFR2 CHEK2 GPRC5B KPNB1 CD2BP2 AP3D1 FOXC1 NINJ1 GPX2 IL17RE EMX1 IL32 BRMS1L RABL6 HEATR5A CCDC90B PRKX NFIL3 NIT1 HTRA2 ITGAM UBE2C GCG IREB2 HEPH PLIN4 MID1IP1 IGF2BP3 VSIG1 GFI1 DBT CKAP5 CAPG NRGN MRPL11 HECTD1 IER3 SEMA4D ARL4A PUM3
Column: NIHMS864886-supplement-5.xlsx-Sheet1-Unnamed_30

Genes (66): CHMP6 CBS LPAR4 GPRC5A RAB6B AP1S2 CSF1R MYO5C GNA13 CYCS NPL PCNA DEPDC7 NIPAL1 DKKL1 EPOR NKG7 CCDC112 FANCA MFNG FZD1 GPR65 KLHL10 TNS1 IL17RE LILRA3 AIMP1 APPL1 STK38L GPR25 LRBA MRM3 ILF3 ITGB2 ITGB1 MGP CD1C HSD17B2 SOX4 AFG1L ADK DTWD1 SEMA3A CD200R1 BSCL2 CNIH4 TSPYL4 PARP2 JUNB EXOSC9 ATAD3A TTC1 MRPL13 BEX1 SETX GPRC5B HEMGN DCAF4 AP3M2 GJA1 CDCP1 CARD9 IRGM DAXX HUWE1 PDLIM1
Column: NIHMS864886-supplement-5.xlsx-Sheet1-Unnamed_31

Genes (66): NCOA3 CCDC90B CCDC86 UBE2D3 BEX3 ZFAND5 PBX3 AP4B1 OSBPL9 ATP5F1B PTPRF HMGCR LDB2 AKAP9 CCNB1IP1 TYROBP WASHC4 DDB2 PPIF MAPK6 RIDA LGALS2 SESN1 OSBPL1A BCL2L13 PIAS4 ZNF43 SYT10 CSGALNACT2 NHLRC3 TNFSF13 IL33 FZD7 SMC4 DPAGT1 SLC36A1 PTGER3 GJA1 EHD3 NCOR2 CASP1 BUB1B CCDC148 ABHD6 ID3 DCAKD FRMD4B TOP2A HSPB1 TMPRSS3 FANCA SFRP2 PLXDC1 PLK3 GAPDH COBLL1 PAPSS2 IGF1R PBK PTCH1 MRPL17 PLOD2 CCAR2 CDK6 SATB1 PLK2
Column: NIHMS864886-supplement-5.xlsx-Sheet1-Unnamed_32

Genes (63): GADD45G CCKBR RB1 CHST2 NDUFAB1 IFIT2 SH3BP5 DOCK9 IQGAP2 KRT6B MYOM1 UTY DLST CDK6 PPIF GZMK SCAMP2 HEG1 TM6SF2 CADM1 SPAG5 IFIT1 RABEPK INHBA GREM2 RAD51 OLFML2A APEX2 PMAIP1 ATP10D IFITM1 FKBP9 SLC1A5 APOBEC3A MBNL1 CEP112 MRPL22 EI24 HP HSD3B7 PMPCB POGZ PPP1R10 ASPM HNRNPUL1 EXO5 VWA5A SIRPB1 GPN3 UQCRB HNF4A SLPI BTLA RBMX NCSTN ACTA1 PHGDH PTCH2 SYDE2 URB1 CDKN3 PRC1 HNRNPAB
Column: NIHMS864886-supplement-5.xlsx-Sheet1-Unnamed_33

Genes (66): PMM2 ATP5F1B CENPE ANK3 CDKN2D KRT6C MRPL3 DLG3 NRP1 CDKN3 ID4 NDN HNRNPK RING1 CDC20 TAGLN PRTFDC1 FAS PTPRU ZFP36 OTX1 LAPTM4B ST8SIA6 IRS1 IL1R1 NAGK BEX1 SLC5A3 NOTCH1 NAV1 PPP2R5C ZDHHC14 E2F1 POMZP3 TRIP13 CST7 ANKHD1 ITCH RTN1 TCL1A ID2 CCL3L3 TOP2A ARHGAP19 CELF1 GRB10 ACTB BCAS2 IHH TMF1 TXK ERCC2 ATP6AP1 RAB23 RUNX2 NEK1 GCAT DDX4 ZWINT RACGAP1 ATP6V0D2 TM7SF3 CCL4 DBN1 FEN1 POSTN
Column: NIHMS864886-supplement-5.xlsx-Sheet1-Unnamed_34

Genes (64): CLASP1 ZFPM1 NOTCH2 GLA TCF3 SERPINI2 CTNNB1 UBE2S CIAO3 SHH CACYBP CD9 SCGB2A2 L1CAM CLCN3 BCAS1 ARHGAP8 HNRNPF IVNS1ABP SMC3 MAD2L1 NDN CEBPA KCNJ16 NSG1 MRPL37 ERBIN VWF FAR2 RPS11 DST PMP22 DUSP19 COL5A1 NDUFB5 EI24 ENY2 LAS1L IDH1 KRT8 IGF1 TREML2 ADAMTS3 CCT6A CDKN1A CENPF CRISPLD2 TSPAN12 YPEL4 IRX3 MTA1 ITGA2 CCL5 ASB8 GRK5 GADD45A VPS13B RAB13 IL1R1 PRKCQ PCOLCE PPARG IER3 TRNT1
Column: NIHMS864886-supplement-5.xlsx-Sheet1-Unnamed_35

Genes (65): ORC6 ATP7A FADS3 NRK CLEC2D LARP4 ULK4 AKAP9 SCRIB TMCC1 ETS1 TSPAN3 CCNA2 ARHGDIB CD36 DGKA BLM TAF1D SACS B3GALNT2 ZNF468 HCK HBEGF PLD3 GIMAP1 TGFB3 MRPL39 TIMP1 PPP3CA SMAD2 UHRF1 PEG3 RAB34 LRRC17 EBF1 SMYD5 GPR137B PAQR7 EP300 CNMD IGFBP6 RNF217 VPREB1 SMO GRK2 MRPL10 PTGR1 KLF10 NOTCH3 ASCC3 CEP70 SMC2 IDO1 TRAF3IP2 PHC3 IL24 CENPF MCOLN2 CITED4 CAD GADD45B MPEG1 PRDX1 IGF2 MPZL2
Column: NIHMS864886-supplement-5.xlsx-Sheet1-Unnamed_36

Genes (57): IL6 KLF4 DHRS1 TCN2 CALU MME SORL1 TLR7 ADRA1D MRPL37 NUP214 CFDP1 ITGA9 CTSW EVPL ZNF629 STK36 NOTCH4 HEATR1 PTCHD3 ZCCHC3 NOP10 CCNB1 PLCG2 MAOA NKG7 CIAPIN1 RB1 ATRX CASC3 ARL4A CLNS1A MRPL4 HIP1 INHBB CEP70 THBS1 B3GNT5 ID2 SMTN VPS13A PPCS BASP1 MAB21L1 ESR1 ILDR1 CDKN2C REXO2 SEMA3C ADAM8 GADD45G CXCL10 XPC TMF1 SF3B1 RPL35A EGR1
Column: NIHMS864886-supplement-5.xlsx-Sheet1-Unnamed_37

Genes (68): TRMT1 PDCL2 ENPP4 MRPL38 LAPTM4B FADD GTSE1 CLEC7A RWDD4 ELOA2 CCNB2 NBEAL2 SCAF11 COL4A6 COL17A1 CHGA UROD CDC50A SPN CFL2 ANXA2 SLC12A2 FBXO9 SURF1 CORO1A NAA30 NUDT6 MRPL43 SLC34A2 DSTN GTF2F2 EPPIN TMEM109 HACD4 IL33R ACOT1 CBX5 ARL6IP1 ISL1 LST1 TWIST1 KLF5 LDHB IER3 RUNX1 NDUFA12 NUMB CXCL2 SUFU ABCC4 IRS1 IRAG1 TRIM35 ABCB6 TPX2 SLC20A1 PTPN4 USPL1 SLMAP MRPS6 RGS2 RPS11 LGALS1 ASAP2 PRKCH DDX6 CPNE8 RB1CC1
Column: NIHMS864886-supplement-5.xlsx-Sheet1-Unnamed_38

Genes (61): SON PDGFRB SYNE2 RPRM COX7C DDX28 INHBA FAF1 DBT CEP41 CCDC6 CLEC4D CRBN DACH2 SMAD1 WNT1 TXNIP CD160 ALDOC ISLR PDE2A TNRC6A ANKRD11 HNF4A RUNX3 CD27 NUTF2 DCBLD2 CEP55 TRIM44 TUSC2 CD55 HAUS6 EFNA2 LTB4R SESN2 IRF7 CARMIL1 MYCT1 ALDH18A1 IGF1 DRAM2 OSBPL5 MRPS22 MRPL44 LYAR GREM2 SMARCAD1 KDELR2 RPL13 LAMA5 SLC2A3 ATL2 UNC5B NR4A1 TMCC1 VCAN SCD CCR1 ITGA1 NUMBL
Column: NIHMS864886-supplement-5.xlsx-Sheet1-Unnamed_39

Genes (64): RPF2 PPARGC1A RHOBTB3 EGLN1 ARL6IP6 LIMK2 OSGIN2 VDR ASPH CXCR4 KAT2B DCUN1D1 LDHB DNASE1L1 STAC MYADM HDGF SSR1 CROT ANKRD12 GAN CD55 ITGAX NCOR1 PTGS2 LRBA CHEK1 GADD45A FAS MEFV NIBAN2 WNT10A ABCC10 ISG15 H2AC19 SPARC CCT7 P2RY14 S100A6 BMPR2 JAG1 NLE1 SFRP2 PRICKLE1 XK JAML DACT1 CD14 MRPS22 HMMR IRX3 TTK RUNX3 CRYBG3 IGFBP3 BCS1L LPCAT1 TRAT1 GNAS P4HB PHLDB1 MRPS27 HOXB3 KLF4
Column: NIHMS864886-supplement-5.xlsx-Sheet1-Unnamed_40

Genes (63): PTAR1 BPIFC MRPS23 GAPDH RAB32 HOXA9 SELENOP SLC25A24 LRRN3 ARMC1 SYNJ2 NDUFA1 ADI1 SAP18 RNF170 IRF9 TGIF2 MRPS9 SCAND1 DYNLT5 ARL5A RNF157 TUBA1A KLHDC8A PPP1R15A WNT10B MYO6 CUL5 NOTCH1 CCN4 IFITM1 GCH1 GPX1 ZNF7 SEC14L1 GATA1 MYCT1 TRIM21 CD163 CYBB AARS1 MSRB1 DLGAP5 PIDD1 E2F8 NCKAP1 DUSP22 ICA1 GOLPH3 ARL6 PDGFRA ABTB3 TLR8 SLC4A10 NUP107 DCBLD2 JUN CDC16 DAB1 SLC2A10 KLK2 SMC6 PSEN1
Column: NIHMS864886-supplement-5.xlsx-Sheet1-Unnamed_41

Genes (63): G3BP1 MYBBP1A LCK SMOC1 CYP4F3 ALDOC BPIFC GTSE1 INSIG1 CNOT9 RPS21 ZKSCAN7 KLF5 ERBIN GEMIN6 BTBD3 NOCT SPTA1 GATB ZNF195 CCDC121 TCF4 CNOT1 KCTD12 TMEM88 CAVIN2 ADI1 CD1D MDM2 CDC73 DDI2 DST SLC43A1 CA12 BMX MARCKS ITGB7 ARHGAP31 MRPS27 METTL1 WNT11 S100A9 KLK3 LDLR BOLA2 MAFG PTGS2 TCEAL8 CYB5A CCT3 FLT3 CRIM1 CRCP PDLIM1 PROM1 TUBB3 LIMS2 PTGS1 GRTP1 CLMP GBP4 P2RY14 PSEN2
Column: NIHMS864886-supplement-5.xlsx-Sheet1-Unnamed_42

Genes (64): CALCRL GJA9 ROBO4 ALOX5AP MEF2A CDK2AP1 HOXA1 NDUFA11 HNRNPF APBA2 WNT16 ASF1B GALNT11 ATP11B SMOC2 CARD9 HIF1A IL18R1 MRPS28 LDLR ATP5PO PABPC4 CAD RRP9 DMD LGALS1 TM4SF1 BASP1 TRIP12 NIN CDS2 PLEKHA1 RHOU MAP3K5 L1CAM RPL23 TOR1AIP2 TIMP3 DARS2 PIK3CD LMOD1 RNF217 HMGB3 B3GALNT2 LAMB1 ALDH1A1 TXN2 DCBLD2 CD226 NLK PSENEN DST ACSM3 IBTK PLOD2 REEP1 DDHD1 FAM171B FANCL HCRT DYNC1LI2 PADI2 MDM4 KRT5
Column: NIHMS864886-supplement-5.xlsx-Sheet1-Unnamed_43

Paper: PMC5508533 (part 1 of 3)
